Paper: PMC12560450
Gene lists read by software from the paper's tables and supplementary files (Rummagene). Names were converted to human gene symbols, whatever the organism studied; row order is not kept.

Column: 41065_2025_Article_585.nxml-Table_2-Gene
Genes (7): CTSH GAPDH MMP1 MAFF FAP MMP9 C6
